Paper: PMC8980802
Source: Rummagene, which extracts columns of genes from supplementary tables. Genes are given as human symbols even where the study used another organism, and not in the table's order.

Column: mmc2.xls-NHEK_cluster_markers-Table_S1_Marker_genes_of_each_clusters_related_to_Figure_1
Caption: (DEGs) analysis on each cluster to identify the specific marker genes for each cluster (**Table S1**)  Table S1. Marker genes of each clusters, related to Figure 1List of DE genes that are significantly highly expressed in each cluster (adjusted p value < 0.05). Identification of genes is based on the two-sided Wilcoxon rank sum test using the default Seurat’s function FindAllMarkers
Genes (334): AASDHPPT, ABCA5, ACSL1, ACTG1, ACTN1, ADAMTS1, AHNAK2, ALDH1A3, ANKRD13A, ANKRD22, ANTXR1, ANXA8, AOPEP, APOBEC3C, ARF6, ARL4A, ARL6IP6, ARLN, ARRDC4, ATOX1, ATP12A, ATP1B3, ATP5F1E, B2M, BBOX1, BCAR3, BCL10, BLOC1S2, C1D, C1GALT1C1, C1S, C6orf132, CA2, CALM1, CAV2, CAVIN1, CBR1, CD47, CELSR1, CIAO2A, CKAP2, CLCA2, CLDN4, CLIC3, CLK1, CMTM7, COL17A1, COL7A1, COPZ2, COX7C, CRABP2, CRCT1, CROT, CST6, CSTA, CSTB, CTNNBIP1, CTSC, CXCL14, CYBRD1, DDB2, DDX5, DDX60, DDX60L, DEFB1, DGKA, DKK1, DMKN, DST, DYNLL1, ECH1, EEF2, EFEMP1, EIF2AK2, ELK3, EMP1, EPB41L4B, EPGN, EPS8L1, ERAP1, ETS2, F3, FAABTP, FAT2, FBXO32, FGFR2, FOS, FST, GANC, GBP1, GJA1, GLTP, GMFB, GNPTG, GPNMB, GPR87, GPX1, GRHL1, GRHL3, H3-3B, HEBP2, HERC6, HMGN2, HMGN3, HSP90AA1, HSPB3, HTRA1, IFI44, IFI44L, IFI6, IFIH1, IFIT1, IFIT3, IFITM1, IFNGR1, IGFBP3, IGFBP7, IL1RN, IL36RN, INHBA, ISG15, ITGA6, ITGAV, ITM2B, JUP, KITLG, KLK10, KLK7, KRT10, KRT14, KRT15, KRT16, KRT18, KRT23, KRT5, KRT6A, KRT6B, KRT8, KRT80, KRTAP2-3, LAMB3, LAP3, LBH, LGALS3BP, LMBRD1, LPAR6, LRATD1, LY6G6C, LYPD3, MAF, MAL2, MANBA, MARCKS, MAT2B, MED28, METRNL, METTL8, MFAP2, MGLL, MICOS13, MMP28, MOB3B, MSMO1, MSRB1, MT1X, MT2A, MX1, MYL9, MYO5B, NAP1L1, NCCRP1, NCOA7, NDUFA11, NECTIN4, NEDD9, NFKBIA, NIBAN2, NINJ1, NPM1, NPNT, OAS1, OAS3, OTUD1, PARD6G, PARP9, PDLIM1, PERP, PFDN2, PIKFYVE, PKP1, PLAU, PLSCR1, PMAIP1, PML, PNN, PNRC1, PPIL4, PPL, PPP1R18, PRDM1, PRICKLE2, PRSS23, PRSS8, PSMB8, PSMB9, PTPN2, PTTG1, RAB11A, RAB11FIP1, RAB18, RAB30, RAET1E, RAET1G, RBBP4, RBFOX2, RHCG, RHEB, RIN2, RIOK2, RPL12, RPL13, RPL13A, RPL14, RPL22L1, RPL23, RPL23A, RPL24, RPL26, RPL27, RPL27A, RPL28, RPL31, RPL32, RPL34, RPL35, RPL35A, RPL37, RPL37A, RPL38, RPL39, RPL4, RPL6, RPL9, RPLP1, RPLP2, RPS12, RPS15, RPS15A, RPS21, RPS24, RPS27A, RPS29, RPS3A, RPS6, RPS7, RPS8, S100A16, S100A9, S100P, S100PBP, SAMD9L, SBSN, SCEL, SDHD, SEMA3C, SERPINB5, SH3BGRL, SH3BGRL3, SH3KBP1, SLC16A1, SLC2A1, SLC38A5, SLC39A14, SLC5A1, SLC7A8, SLPI, SMIM14, SNX2, SOD2, SOX4, SP110, SPARC, SPRR1A, SPRR1B, SPRR2D, SPRR2E, SPRR2F, SQSTM1, SSBP2, STARD4, STARD5, STAT1, STOM, STON2, SULF2, SULT1E1, SULT2B1, TACC2, TAGLN, TAGLN2, TGFB1I1, TGFBI, TGM1, THBS1, THSD1, TM7SF3, TMEM165, TMEM45B, TMEM59, TMEM79, TMSB10, TMTC3, TNFAIP8, TNFSF10, TP53AIP1, TP63, TRAK1, TRIM16, TRIM22, TSC22D1, TSC22D3, TTC8, TXNIP, UBC, UBE2L6, UQCRC1, VSNL1, WEE1, WNT4, XPC, ZFP36L1, ZNF18, ZNF750, ZYX
